Paper: PMC10923824
Source: Rummagene, which extracts columns of genes from supplementary tables. Genes are given as human symbols even where the study used another organism, and not in the table's order.

Column: 41540_2024_Article_354.nxml-Table_1-Gene
Genes (5): CALCA COL2A1 CPB2 GATA4 KRT4

Column: 41540_2024_354_MOESM1_ESM.pdf-0-Gene
Genes (16): AQP10 ATP12A CALCA CNTN5 CPB2 FXYD4 GABRA2 GCGR GCKR INHBE IRF6 KRT4 MC4R PIK3C2G PLA2G4F PPP1R1B
